Source: Rummagene, which extracts columns of genes from supplementary tables. Genes are given as human symbols even where the study used another organism, and not in the table's order.

Genes (9): FLT1, SLC6A3, NFKBIZ, SHC3, TTLL4, HDAC4, RNF145, WNT16, PIK3C2B
Column: 1753-6561-5-S9-S7.nxml--Gene
Caption: Because we have test results from **2**  Number of significant tests across 200 replicatesFLT1PIK3C2BHDAC4NFKBIZSLC6A3RNF145BRWD2SHC3WNT16TTLL4

Paper: PMC3287909
